Paper: PMC9617946
Gene lists read by software from the paper's tables and supplementary files (Rummagene). Names were converted to human gene symbols, whatever the organism studied; row order is not kept.

Column: 41598_2022_20976_MOESM1_ESM.docx-0-Protein2
Caption: To further validate alterations in the levels of CERK and SPHK**1**  Supplementary Information
Genes (5): ABCC1 ABCG2 MMP2 MMP9 SPHK1

Column: 41598_2022_20976_MOESM1_ESM.docx-0-Transitive_proteins
Caption: To further validate alterations in the levels of CERK and SPHK**1**  Supplementary Information
Genes (6): ABCC1 ACER1 AKT1 ASAH1 S1PR2 SPNS2

Column: 41598_2022_Article_20976.nxml--Gene
Caption: presence of secondary structures. The sequence of primers used is given in the Table **1**  List of primers designed and their sequencesSPHK1CERKABCC1ABCG2MMP-2MMP-9GAPDH
Genes (7): ABCC1 ABCG2 CERK GAPDH MMP2 MMP9 SPHK1
